Paper: PMC7690171
Gene lists read by software from the paper's tables and supplementary files (Rummagene). Names were converted to human gene symbols, whatever the organism studied; row order is not kept.

Column: 12917_2020_Article_2683.nxml--Gene
Caption: has the same variant. This resulted in 86 cancer-specific variants in blood samples and **1**  Details of the non-synonymous variants found in the study. No domain = no domain present at site of mutation; No predicted domain = no domains predicted by ScanProsite in the proteinHIST3H2ASTON2PERM1KLK4KNG1SLC25A36MDH1BFABP2KRT8FOXN3TTC16SAP18YME1L1LOC616948PPP1R15AJSP.1BOLAEI24
Genes (15): MDH1B YME1L1 EI24 SAP18 KNG1 STON2 KLK4 PERM1 PPP1R15A KRT8 FOXN3 TTC16 H2AC25 SLC25A36 FABP2
